Paper: PMC6885702
Gene lists read by software from the paper's tables and supplementary files (Rummagene). Names were converted to human gene symbols, whatever the organism studied; row order is not kept.

Column: 144400_2_supp_382940_pwmwxh.xlsx-Table_S10-Unnamed_2
Caption: Supplementry Table S10
Genes (187): AARS1 ABCE1 ACLY ACTB ACTG1 AHCY AHSG AK2 AKR1C2 AKR1C3 ALB ALDH1A1 ALDH2 ALDH3A1 ALDOA ANP32B ARFGAP1 ARL6IP1 ATP2A2 ATP5PD CA12 CAD CALR CANX CAPN2 CASP8 CCT4 CCT5 CD151 CD44 CHORDC1 CIAPIN1 CLIC1 CLTC CMBL CNBP CNP CNPY3 COPA COPB1 CORO1C CPNE3 CTPS1 CYC1 DDX1 DDX39A DDX3X DHX9 DLD DNAJA2 DNAJB11 DNPEP DPYSL2 DSTN DYNC1H1 EEF2 EGFR EIF2S3 EIF3D EMP3 ENO1 EPRS1 ERGIC1 FABP5 FASN FDXR FLNA FLNB G6PD GANAB GAPDH GART GPC1 GSTO1 HCCS HNRNPA2B1 HNRNPK HNRNPM HPRT1 IARS1 IARS2 ITGA3 ITGAV ITGB1 ITGB5 ITPR3 JAG1 JUP KCMF1 KIF5B KPNB1 KRT2 LAMB1 LASP1 LGALS1 LMAN2 LMNA LRPPRC LTF MAK16 MAP4 MAPK1 MCM5 MID1 MIF MYBBP1A MYBPC3 MYH9 MYO1B MYO1C MYOF NAA15 NAT10 NAXE NLN NOC2L NONO NOP56 NUDCD2 OCIAD1 PCBP1 PDIA3 PGK1 PLEC PON2 PRDX3 PRDX5 PRDX6 PRKCSH PRMT1 PRMT3 PSMC3 PSMD1 PSMD4 PTBP1 PTPN1 RANBP2 RCC1 RNH1 RPAP3 RPL10 RPL11 RPL18 RPL23 RPL24 RPL27A RPS21 RPS27A RPS29 RPS3 RPS8 RRP12 RSL1D1 RTN3 S100A16 SCARB2 SF3B1 SGTA SLC3A2 SNRNP200 SPTAN1 SPTBN1 SQOR SQSTM1 SRSF3 SSB SSRP1 STIP1 STRAP TAPBP TCP1 TFRC TGM2 TLN1 TMEM106B TOP1 TRIM28 TXNDC17 UBA2 UBE2L3 UBE2N USP39 VASP VDAC3 VTA1 YWHAQ YWHAZ

Column: 144400_2_supp_382938_pwmwxh.xlsx-Table_S8-Unnamed_2
Caption: Supplementry Table S8
Genes (43): AGR2 AKR1C1 AKT3 ANLN ANXA13 APOC3 CALM1 CCND3 CD38 CDK4 CES1 CHAF1B CLU DHFR FAM114A1 GMNN GPX4 HDAC7 HMGN1 HMGN2 HMOX1 HPGD HSBP1 ITGB5 ITIH2 MAGED1 MAGI1 PAIP2 PCLAF PLAU PSAP RAB24 RRM2 SELENOS SPTBN1 TK1 TMSB10 TMSB4X TUBA4A TUBB3 TUBB6 TYMS ZWINT

Column: 144400_2_supp_382934_pwmjxg.xlsx-Table_S2-Unnamed_4
Caption: Supplementary Table S2
Genes (95): ALDH4A1 ASAH1 CALCOCO2 CALM1 CAMK1 CAVIN2 CDC20 CDKN1A CDKN3 CEP44 CFAP100 CHEK1 CIBAR1 CKS2 CMBL CRELD1 CXXC5 DDB2 DESI1 DGKA DGKZ DHFR DPYSL4 EIF4A2 EREG FAM162A FAS FDXR GABARAPL2 GPX2 GPX4 H1-3 H2AX H6PD HMGCS1 HMGN1 HMGN2 HMGN5 HMOX1 HTR2A IFNGR1 IREB2 ITIH2 ITM2B KIAA1143 KIF23 KLHL12 KSR1 LDLR LIN9 LIPA LRRC14 MAGOHB MARVELD1 MCFD2 MRFAP1 NAV3 NCK2 NCOA4 NPTX1 PLTP PMM1 PRKD2 RALGAPA1 RASSF7 RRM2 RRM2B RTN4RL2 RUSC2 S100A3 SETD2 SIAE SIMC1 SLC19A1 SLC41A3 SPA17 SPINT2 SPP1 SPTBN2 SQLE SQSTM1 SURF1 THTPA TK1 TMSB10 TMSB4X TNIP1 TOR4A TP53 TRAF1 VNN2 WWC3 XPC ZNF106 ZNF146

Column: zjw2373.nxml--Gene_names
Caption: The overview of FITExP, redox proteomics and TPP results is given in **Table II**  Summary of the chemical proteomics results for candidate proteinsp62CHEK1CKS2GABARAPL2NPTX1TRAF1CAMK1IREB2MRFAP1LDLRSPINT2KIF23HMGCS1CALCOCO2KIAA1143H2AFXPOTEETCP11L2CDC20HMOX1GPX4ALDH4A1FDXRRRM2BHMGN2SDPRCDKN1ALIPACMBLDPYSL4SIAEEIF4A2DDB2RRM2HMGN5H6PDDHFRMAGOHBTK1S100A3ASAH1GPX2WWC3TCEAL3
Genes (43): ALDH4A1 ASAH1 CALCOCO2 CAMK1 CAVIN2 CDC20 CDKN1A CHEK1 CKS2 CMBL DDB2 DHFR DPYSL4 EIF4A2 FDXR GABARAPL2 GPX2 GPX4 H2AX H6PD HMGCS1 HMGN2 HMGN5 HMOX1 IREB2 KIAA1143 KIF23 LDLR LIPA MAGOHB MRFAP1 NPTX1 POTEE RRM2 RRM2B S100A3 SIAE SPINT2 TCEAL3 TCP11L2 TK1 TRAF1 WWC3

Column: 144400_2_supp_382941_pwm8xh.xlsx-Table_S13-Unnamed_5
Caption: Supplementry Table S13
Genes (582): AARS1 ABCC1 ABCE1 ABCF2 ACAA2 ACADVL ACLY ACO2 ACTB ACTG1 ACTN1 ACTN4 ACTR2 ACTR3 ADAM10 ADH5 ADRM1 ADSS2 AHCY AHNAK AIFM1 AK2 AKR1B1 AKR1B10 AKR1C1 AKR1C2 AKR1C3 ALCAM ALDH1A1 ALDH2 ALDH3A1 ALDH3A2 ALDH7A1 ALDOA ANP32A ANXA1 AP2A1 AP2B1 APEX1 AQR ARCN1 ARFGAP1 ARHGEF1 ARPC1B ASNS ASPH ATIC ATP1A1 ATP2A2 ATP5F1A BLVRB BOP1 BSG BUB3 BUD31 CAD CALR CAND1 CANX CAP1 CAPN2 CAPNS1 CAPZB CARS1 CAST CBR1 CCAR2 CCT2 CCT3 CCT4 CCT5 CCT6A CCT7 CCT8 CD44 CD63 CD81 CDC42 CELF1 CFL1 CHD4 CHORDC1 CIAPIN1 CKAP5 CLTC CLUH CNBP CNOT12 COMT COPA COPB1 COPB2 COPG1 CORO1B CORO1C CPNE3 CRYZ CSDE1 CSE1L CSRP1 CTNNA1 CTNND1 CTPS1 CTSB CUL4B CYC1 DDB1 DDX1 DDX17 DDX18 DDX21 DDX27 DDX39A DDX39B DDX3X DDX42 DDX46 DDX5 DDX6 DHX15 DHX9 DIS3 DKC1 DNAJA1 DNAJA2 DNM1 DNM1L DPP3 DPYSL2 DSP DSTN DTYMK DYNC1H1 DYNLL1 ECH1 ECHS1 EEF1D EEF1G EEF2 EFTUD2 EGFR EIF2A EIF2S1 EIF2S2 EIF3B EIF3D EIF4A3 EIF4G1 EIF5 ELAC2 ELOB EML4 EMP3 ENO1 ENO2 EPB41L2 EPHA2 EPRS1 EPS8L2 ERGIC3 ERO1A ERP44 ESYT1 ETF1 ETFB FABP5 FAF2 FAM120A FARSB FASN FDPS FKBP4 FLNA FLNB FSCN1 FXR1 FXR2 G6PD GALNT1 GALNT2 GANAB GAPDH GART GCLC GCLM GCN1 GDI1 GDI2 GEMIN5 GFM1 GFPT1 GLG1 GLOD4 GLS GMPS GNAI3 GNB1 GNL3 GPC1 GPD2 GPI GRWD1 GSK3A GSPT1 GSR GSTO1 GTF2I HADHA HARS1 HCCS HDGF HGS HMGB3 HMGCS1 HNRNPA2B1 HNRNPA3 HNRNPD HNRNPDL HNRNPF HNRNPH1 HNRNPK HNRNPL HNRNPM HNRNPR HNRNPU HNRNPUL1 HPGD HSD17B10 HSD17B12 HSD17B4 HSDL2 HSP90AA1 HSP90AB1 HSPA2 HSPA4 HSPA4L HSPA8 HSPA9 HSPD1 HSPH1 HUWE1 IARS1 IARS2 IGF2BP1 IGF2R ILK IMPDH2 IPO5 IPO7 IQGAP1 ITGA3 ITGAV ITGB1 ITPA JAG1 JUP KIF23 KIF5B KPNA4 KPNB1 KRT1 KRT18 KYNU LACTB2 LAMB1 LAMC1 LANCL1 LARS1 LASP1 LDHA LDHB LGALS1 LIMS1 LMAN2 LMNA LMNB1 LRPPRC LRRC59 LTA4H LUC7L2 MACROH2A1 MAP1B MAPK1 MATR3 MCM3 MCM4 MCM5 MCM6 MCM7 MCMBP MDH2 MEMO1 METAP1 METAP2 MMS19 MSN MTHFD1 MTPAP MYBBP1A MYH9 MYL6 MYO1B MYO1C MYO1E MYOF NAA15 NAMPT NARS1 NAT10 NCAPD2 NCBP1 NDUFV1 NIT2 NOC2L NONO NOP2 NOP56 NOP58 NPC2 NPLOC4 NPM1 NRCAM NRDC NRG1 NRP1 NSDHL NSF NSUN2 NUDCD1 NUMA1 NUP153 NUP155 NUP93 P4HA2 P4HB PABPN1 PAICS PAK4 PALLD PARK7 PARP1 PCBP1 PCBP2 PCNA PDCD11 PDCD6IP PDHA1 PDIA3 PDIA4 PDLIM7 PES1 PFAS PFKP PFN1 PGD PGK1 PGM1 PGM2L1 PGP PHF6 PHGDH PITPNB PITRM1 PKM PLEC PLS3 PMPCB POP1 POR PPA1 PPIA PPIB PPIF PPME1 PPP1CA PPP2CA PPP2R1A PPP6R3 PRC1 PRDX1 PRDX3 PRDX4 PRDX6 PREP PRKCSH PRKDC PRMT1 PRMT3 PRPF19 PRPF6 PRPF8 PRPS1 PSAP PSAT1 PSMA4 PSMA6 PSMB2 PSMC1 PSMC2 PSMC3 PSMC4 PSMC5 PSMC6 PSMD1 PSMD10 PSMD12 PSMD13 PSMD2 PSMD4 PSMD5 PSMD6 PSME3 PTBP1 PTGES3 PTGR1 PTTG1IP PYGB QDPR RACK1 RAN RANBP2 RANGAP1 RARS1 RBM14 RBM39 RCC1 RCC2 RECQL RNF213 RNH1 RNPEP RO60 RPA1 RPAP3 RPL10 RPL11 RPL12 RPL18 RPL18A RPL23 RPL24 RPL27A RPL3 RPL32 RPL37A RPL4 RPL5 RPL7A RPL8 RPL9 RPS11 RPS12 RPS15A RPS17 RPS2 RPS3 RPS3A RPS4X RPS5 RPS8 RPSA RRM1 RRP1B RSL1D1 RUVBL1 SAE1 SAMM50 SARS2 SDHA SEC13 SEC23A SEC23IP SEC24C SEC31A SF3A3 SF3B1 SF3B3 SGTA SHMT1 SHMT2 SLC25A5 SLC25A6 SLC3A2 SMC1A SMC2 SMC4 SMU1 SND1 SNRNP200 SNRPD2 SNRPD3 SNX6 SOD1 SPATS2L SPTAN1 SPTBN1 SQOR SQSTM1 SRPRB SSB SSRP1 STAG2 STAT1 STIP1 STRAP SUCLG1 SUPT16H TALDO1 TARS1 TBCB TBL2 TCEA1 TCP1 TFPI2 TGFBI TGM2 THOP1 TIPRL TKT TLN1 TM9SF3 TM9SF4 TMPO TNPO1 TOMM40 TOP1 TOP2A TP53I3 TPI1 TPM4 TRAP1 TRIM16 TRIM25 TRIM28 TSPAN6 TUBA1B TUBB3 TUBB4B TUFM TWF2 TXN TXNDC17 TXNDC5 TXNL1 TXNRD1 U2AF1 UBA1 UBA2 UBE2M UBR4 UBTF UCHL1 UGDH UGGT1 UQCRC1 USP10 USP39 UTP4 VASP VAT1 VCL VCP VDAC1 VDAC2 VDAC3 VIM VPS35 WARS1 WDFY1 WDR1 WDR43 WDR5 WDR77 XPO1 XPO5 XPO7 XRCC5 XRN2 YARS1 YWHAQ YWHAZ ZC3HAV1

Column: 144400_2_supp_382936_pwm4xg.xlsx-Table_S6-Unnamed_2
Caption: Supplementry Table S6
Genes (37): ACYP1 ANLN ANPEP APOC3 C17orf75 CALM1 CKAP2 DHFR EIF4A2 ETNK1 GMNN GPX4 HDDC3 ITGB4 IVNS1ABP KIF11 KIFC1 MVP NT5E PCBP3 PCLAF RRM2 S100A4 S100A6 SCD SHCBP1 SMTN SQSTM1 SURF1 TACC3 TBC1D24 TK1 TMSB10 TMSB4X TYMS ZFAND6 ZWINT

Column: 144400_2_supp_382937_pwmwxg.xlsx-Table_S7-Unnamed_3
Caption: Supplementry Table S7
Genes (36): ALDH3A1 ASAH1 CALCOCO2 CALM1 CAVIN2 CHEK1 CKS2 CMBL CTSD CTSZ DDB2 DPYSL4 EIF4A2 FAR1 FAS FDXR GABARAPL2 GPX4 H1-3 HDAC7 HMGCS1 HMGN2 IREB2 ITIH2 KIAA1143 LDLR LGMN PTMA RRM2 RRM2B S100A3 SQSTM1 STOM TPM1 XPC ZWINT

Column: 144400_2_supp_382942_pwmfxh.xlsx-Table_S14-Unnamed_2
Caption: Supplementry Table S14
Genes (318): AAMP AARS1 ABCE1 ACLY ACO1 ACTB ACTG1 ACTN1 ADAM10 AHCY AHSG AK2 AKR1C2 AKR1C3 ALB ALDH1A1 ALDH2 ALDH3A1 ALDOA ANP32B ANXA1 ANXA7 ARFGAP1 ARL6IP1 ASPH ATP2A2 ATP5F1A ATP5PD B4GALT1 BSG CA12 CACYBP CAD CALR CAMK2D CANX CAPN2 CAPNS1 CARS1 CASP8 CCT4 CCT5 CCT7 CCT8 CD151 CD44 CD55 CD63 CFL1 CHORDC1 CIAPIN1 CLIC1 CLTC CMBL CNBP CNOT12 CNP CNPY3 COMT COPA COPB1 CORO1C CPNE3 CPSF2 CSDE1 CTNND1 CTPS1 CTSB CTSD CTSL CUTA CYC1 DAG1 DCAF7 DDX1 DDX21 DDX39A DDX39B DDX3X DDX42 DDX46 DHX9 DLD DNAJA1 DNAJA2 DNAJB11 DNPEP DPYSL2 DSTN DTYMK DYNC1H1 EEF2 EGFR EIF2S3 EIF3B EIF3D ELOB ELOVL5 EMP3 ENO1 EPRS1 ERGIC1 ERGIC3 ERO1A EXOSC10 FABP5 FASN FDPS FDXR FHL2 FLII FLNA FLNB G6PD GALNT2 GANAB GAPDH GART GNB1 GPC1 GSN GSPT1 GSTO1 HADHA HCCS HNRNPA2B1 HNRNPF HNRNPH1 HNRNPK HNRNPM HNRNPU HPRT1 HSP90AA1 HSPA8 IARS1 IARS2 IDH1 IPO7 ITGA3 ITGAV ITGB1 ITGB5 ITPR3 JAG1 JUP KCMF1 KIF5B KPNB1 KRT10 KRT18 KRT2 KRT7 LAMB1 LASP1 LGALS1 LMAN1 LMAN2 LMNA LRPPRC LRRC59 LTF M6PR MAK16 MAP4 MAPK1 MCM3 MCM5 MID1 MIF MRPS30 MSH6 MYADM MYBBP1A MYBPC3 MYH9 MYL6 MYO1B MYO1C MYOF NAA15 NAT10 NAXE NCAPD2 NDUFS8 NLN NOC2L NONO NOP56 NPC2 NUDCD2 OCIAD1 OCIAD2 P4HA2 PACSIN2 PAIP1 PCBP1 PCNA PCYOX1 PDIA3 PFKP PGK1 PGM2L1 PLEC PON2 POR PPIA PPIF PPP2R1A PRDX3 PRDX5 PRDX6 PRKCSH PRMT1 PRMT3 PRNP PRPF6 PSAP PSMC3 PSMC5 PSMD1 PSMD10 PSMD2 PSMD4 PSMD6 PTBP1 PTPN1 PTPN11 QDPR RACK1 RANBP2 RANGAP1 RCC1 RFC2 RNF213 RNH1 RO60 ROCK2 ROMO1 RPAP3 RPL10 RPL11 RPL18 RPL23 RPL24 RPL27A RPL37A RPS11 RPS17 RPS20 RPS21 RPS27A RPS29 RPS3 RPS8 RRP12 RSL1D1 RTN3 S100A16 SAE1 SBDS SCARB2 SDHA SEC23IP SERINC1 SF3B1 SGTA SLC35F6 SLC3A2 SLC44A1 SND1 SNRNP200 SPINT2 SPTAN1 SPTBN1 SQOR SQSTM1 SRI SRSF3 SSB SSRP1 STIP1 STRAP SUPV3L1 TAPBP TCP1 TES TFPI2 TFRC TGM2 THOP1 TLN1 TM9SF2 TMEM106B TMPO TMT1B TNPO1 TNS3 TOP1 TPI1 TRDMT1 TRIM28 TXNDC17 TXNDC5 UBA2 UBE2L3 UBE2N USP39 VASP VDAC3 VPS29 VTA1 WDR1 WDR36 XPO7 XRCC6 YWHAQ YWHAZ ZRANB2

Column: 144400_2_supp_382939_pwmqxh.xlsx-Table_S9-Unnamed_2
Caption: Supplementry Table S9
Genes (2214): AAAS AAGAB AAMP AARS1 AATF ABCC1 ABCC2 ABCC3 ABCD3 ABCE1 ABCF1 ABCF2 ABCF3 ABHD10 ABHD12 ABHD14B ABI1 ABRACL ACAA2 ACACA ACAD9 ACADVL ACAT1 ACAT2 ACBD3 ACBD6 ACLY ACO1 ACO2 ACOT13 ACOT7 ACOT9 ACOX1 ACP1 ACSL3 ACSL4 ACTB ACTBL2 ACTG1 ACTL6A ACTN1 ACTN2 ACTN4 ACTR10 ACTR2 ACTR3 ADAM10 ADAR ADH5 ADI1 ADISSP ADK ADO ADPGK ADRM1 ADSS2 AFAP1L2 AFG3L2 AGFG1 AGK AGMAT AGPS AHCY AHNAK AHNAK2 AHSA1 AIFM1 AIMP1 AIMP2 AK1 AK2 AK3 AKAP12 AKAP17A AKR1A1 AKR1B1 AKR1B10 AKR1C1 AKR1C2 AKR1C3 AKR1D1 ALCAM ALDH16A1 ALDH18A1 ALDH1A1 ALDH1B1 ALDH2 ALDH3A1 ALDH3A2 ALDH7A1 ALDH9A1 ALDOA ALDOC ALG3 ALG5 AMFR AMIGO2 ANAPC1 ANAPC7 ANKFY1 ANKLE2 ANLN ANO6 ANP32A ANP32B ANP32E ANTXR1 ANXA1 ANXA11 ANXA2 ANXA3 ANXA4 ANXA5 ANXA6 ANXA7 AP1B1 AP1G1 AP2A1 AP2A2 AP2B1 AP3B1 AP3D1 AP3M1 APEX1 API5 APMAP APOB APOBEC3C APOO APP APPL2 APRT AQR ARCN1 ARF4 ARF5 ARF6 ARFGAP1 ARFIP1 ARHGAP1 ARHGDIA ARHGEF1 ARIH1 ARL1 ARL2 ARL2BP ARL3 ARL6IP5 ARL8A ARL8B ARMC1 ARPC1A ARPC1B ARPC2 ARPC3 ARPC5 ARPC5L ASB9 ASCC3 ASNS ASPH ATAD1 ATG3 ATG4B ATG7 ATIC ATL2 ATP13A1 ATP1A1 ATP1B1 ATP1B3 ATP2A2 ATP2B1 ATP5F1A ATP5F1B ATP5F1C ATP5F1D ATP5MK ATP5PB ATP5PD ATP5PO ATP6V1A ATP6V1B2 ATP6V1C1 ATP6V1H ATRN ATXN10 ATXN2L AUP1 AXL B4GALT1 B4GALT5 BAG2 BAG5 BAIAP2L1 BAX BAZ1B BCAP31 BCAT1 BCCIP BCL2L1 BCLAF1 BID BIRC6 BLMH BLVRA BLVRB BMS1 BOP1 BPNT2 BRAT1 BRI3BP BRIX1 BSG BTF3 BTF3L4 BUB3 BUD31 BYSL BZW1 C11orf68 C17orf75 C1QBP C1orf174 C8orf33 C9orf78 CA12 CA8 CAAP1 CACNG6 CACYBP CAD CALR CALU CAND1 CANX CAP1 CAPG CAPN1 CAPN2 CAPNS1 CAPRIN1 CAPZA1 CAPZA2 CAPZB CARHSP1 CARM1 CARS1 CASP3 CASP8 CAST CAT CAV1 CAVIN1 CBR1 CBR3 CBX1 CBX3 CBX5 CCAR1 CCAR2 CCDC124 CCDC47 CCDC57 CCDC6 CCDC86 CCN1 CCN6 CCNK CCS CCT2 CCT3 CCT4 CCT5 CCT6A CCT7 CCT8 CD151 CD2AP CD2BP2 CD44 CD46 CD47 CD63 CD81 CDC123 CDC23 CDC27 CDC37 CDC42 CDC42BPB CDC42EP4 CDC50A CDC5L CDH2 CDK5RAP3 CDK6 CDO1 CDS2 CDV3 CEBPZ CELF1 CEMIP2 CEP126 CERS2 CFAP20 CFL1 CFL2 CHD1 CHD4 CHERP CHKA CHLSN CHM CHMP1A CHMP1B CHMP3 CHMP4B CHMP5 CHMP6 CHORDC1 CHRAC1 CIAO1 CIAPIN1 CISD2 CKAP4 CKAP5 CLCC1 CLIC1 CLIC4 CLINT1 CLPTM1 CLPX CLTA CLTC CLU CLUH CMAS CMBL CMPK1 CNBP CNDP2 CNN3 CNOT12 CNOT2 CNP CNPY2 CNRIP1 CNTN1 COASY COLGALT1 COMT COPA COPB1 COPB2 COPE COPG1 COPG2 COPS2 COPS3 COPS5 COPZ1 CORO1B CORO1C COTL1 COX20 COX4I1 COX6C COXFA4 CPNE2 CPNE3 CPOX CPPED1 CPS1 CPSF2 CPSF3 CPSF6 CPT1A CRIM1 CRIP1 CRIP2 CRK CRKL CRLF3 CRNKL1 CRTAP CRYZ CSDE1 CSE1L CSK CSNK1D CSNK2A2 CSRP1 CTBP2 CTCF CTNNA1 CTNNA2 CTNND1 CTPS1 CTPS2 CTSA CTSB CTSC CTSL CTSZ CTTN CUL3 CUL4A CUL4B CWF19L1 CYB5B CYB5R1 CYB5R3 CYC1 CYFIP1 CYP24A1 CYRIB CZIB DAG1 DAP3 DARS1 DARS2 DAZAP1 DBN1 DCAF7 DCBLD2 DCD DCPS DCTN2 DCTN3 DCTN4 DCTPP1 DCXR DDAH2 DDB1 DDB2 DDX1 DDX17 DDX18 DDX21 DDX23 DDX24 DDX27 DDX39A DDX39B DDX3X DDX42 DDX46 DDX47 DDX5 DDX52 DDX54 DDX56 DDX6 DECR1 DEK DENR DERL2 DFFA DHCR7 DHX15 DHX30 DHX34 DHX36 DHX38 DHX57 DHX9 DIAPH1 DIP2B DIS3 DKC1 DKK1 DLAT DLD DLST DNAAF5 DNAJA1 DNAJA2 DNAJA3 DNAJB1 DNAJB11 DNAJB4 DNAJC10 DNAJC13 DNAJC2 DNAJC7 DNAJC8 DNAJC9 DNM1 DNM1L DNM2 DNMBP DNMT1 DNTTIP2 DOCK10 DPF2 DPM1 DPP3 DPP9 DPYSL2 DPYSL3 DR1 DRG1 DSG2 DSP DSTN DTD1 DTYMK DUSP23 DUSP3 DUT DVL2 DYNC1H1 DYNC1I2 DYNC1LI1 DYNC1LI2 DYNLL1 DYNLT1 EARS2 EBNA1BP2 EBP ECH1 ECHS1 EDC4 EDF1 EEF1A2 EEF1B2 EEF1D EEF1G EEF2 EFCAB13 EFHD2 EFTUD2 EGFR EGLN1 EHBP1 EHD2 EHD4 EIF1 EIF1AX EIF1AY EIF2A EIF2AK2 EIF2B1 EIF2B2 EIF2D EIF2S1 EIF2S2 EIF3A EIF3B EIF3D EIF3E EIF3F EIF3G EIF3I EIF3J EIF3K EIF3M EIF4A1 EIF4A3 EIF4G1 EIF4G2 EIF4H EIF5 EIF6 ELAC2 ELAVL1 ELMO2 ELOB ELOVL1 ELP1 EMC1 EMC10 EMC2 EMC4 EMC6 EMC7 EMD EML4 EMP3 ENDOD1 ENO1 ENO2 ENO3 ENOPH1 EPB41L2 EPHA2 EPHX1 EPN1 EPRS1 EPS8L2 ERAP1 ERGIC1 ERGIC3 ERLIN1 ERO1A ERP29 ERP44 ESD ESYT1 ETF1 ETFA ETFB ETHE1 EWSR1 EXOSC10 EXOSC3 EXOSC4 EXOSC6 EXOSC7 EXOSC8 FABP5 FADD FADS2 FAF2 FAH FAHD1 FAM114A1 FAM120A FAM177A1 FAM3C FANCI FARSA FARSB FASN FASTKD2 FASTKD4 FASTKD5 FBL FBLIM1 FBXL18 FBXO22 FDPS FDX1 FECH FEN1 FERMT2 FGD3 FGFR1OP2 FH FHL1 FHOD1 FIP1L1 FIS1 FKBP10 FKBP2 FKBP3 FKBP4 FKBP9 FLAD1 FLII FLNA FLNB FLOT1 FNDC3B FOXK1 FSCN1 FTH1 FTL FTSJ3 FUBP3 FUNDC2 FUS FXR1 FXR2 FYB1 G3BP1 G3BP2 G6PD GAA GALE GALK1 GALNT1 GALNT2 GALNT7 GANAB GAPDH GAPVD1 GART GATD1 GBE1 GBF1 GCLC GCLM GCN1 GCSH GDI1 GDI2 GEMIN4 GEMIN5 GET4 GFM1 GFPT1 GFUS GGCT GGH GHITM GIGYF2 GINS3 GIT2 GJA1 GLA GLDC GLG1 GLO1 GLOD4 GLRX3 GLS GLYR1 GMFB GMPPB GMPS GNA13 GNAI1 GNAI2 GNAI3 GNAQ GNAS GNB1 GNB2 GNB4 GNL2 GNL3 GNL3L GNPAT GNPDA1 GNPDA2 GNPNAT1 GOLPH3 GORASP2 GOT1 GOT2 GPC1 GPD1L GPD2 GPI GPN1 GPRC5A GPX8 GRAMD1A GRB10 GRB2 GRHPR GRPEL1 GRWD1 GSDME GSK3A GSPT1 GSR GSS GSTO1 GSTP1 GTF2F1 GTF2F2 GTF2I GTF3C1 GTF3C3 GTF3C4 GTF3C5 GTPBP4 GYS1 H1-0 H1-10 H1-4 H1-5 H1-8 H2AC21 H3-7 H3C15 H4C1 HACD2 HACD3 HADHA HADHB HARS1 HAT1 HCCS HDAC1 HDAC2 HDAC3 HDAC7 HDGF HDGFL2 HEATR1 HERC4 HEXA HEXB HEXIM1 HGH1 HGS HIBADH HINT1 HIP1 HK1 HKDC1 HLA-A HM13 HMGA1 HMGB1 HMGB2 HMGB3 HMGCS1 HMOX1 HNRNPA0 HNRNPA2B1 HNRNPA3 HNRNPD HNRNPDL HNRNPF HNRNPH1 HNRNPH2 HNRNPH3 HNRNPK HNRNPL HNRNPM HNRNPR HNRNPU HNRNPUL1 HP1BP3 HPGD HPRT1 HS1BP3 HS2ST1 HSD17B10 HSD17B12 HSD17B4 HSDL2 HSP90AA1 HSP90AB1 HSP90B1 HSPA14 HSPA2 HSPA4 HSPA4L HSPA5 HSPA8 HSPA9 HSPB1 HSPBP1 HSPD1 HSPH1 HTATIP2 HTATSF1 HUWE1 IAH1 IARS1 IARS2 IDE IDH1 IDH2 IDH3A IDI1 IFIT5 IFT27 IGBP1 IGF2 IGF2BP1 IGF2BP3 IGF2R IGFBP7 IK IKBIP IL18 ILF2 ILF3 ILK IMMT IMP3 IMPDH2 INA INF2 IPO11 IPO4 IPO5 IPO7 IPO9 IQGAP1 IST1 ISYNA1 ITGA2 ITGA3 ITGA6 ITGAV ITGB1 ITGB4 ITGB5 ITM2B ITPA ITPK1 ITPR3 JAG1 JAGN1 JAK1 JARID2 JMJD6 JTB JUP KARS1 KATNAL2 KCMF1 KCNK1 KCTD15 KDM1A KDM3B KHDRBS1 KIF11 KIF1C KIF23 KIF2A KIF4A KIF5B KNOP1 KPNA1 KPNA2 KPNA3 KPNA4 KPNB1 KPRP KRR1 KRT1 KRT10 KRT18 KRT2 KRT7 KRT9 KTN1 KYNU L3HYPDH LACTB LACTB2 LAMA5 LAMB1 LAMC1 LAMP1 LAMP2 LAMTOR3 LANCL1 LAP3 LARP1 LARP4 LARS1 LAS1L LASP1 LBR LCLAT1 LDHA LDHB LDLR LENG8 LETM1 LGALS1 LGALS3 LGALS3BP LIG3 LIMS1 LIN7C LLPH LMAN1 LMAN2 LMCD1 LMF2 LMNA LMNB1 LMNB2 LONP1 LOXL2 LRPAP1 LRPPRC LRRC20 LRRC40 LRRC47 LRRC59 LRRFIP1 LRTM3 LSM1 LSM14A LSM2 LTA4H LTV1 LUC7L LUC7L2 LUC7L3 LXN LYAR M6PR MACF1 MACROH2A1 MACROH2A2 MAD2L1 MAGED2 MAK16 MAP1B MAP1S MAP2K1 MAP2K2 MAP2K3 MAP2K4 MAP2K6 MAP7 MAP7D1 MAPK1 MAPRE1 MAPRE2 MARCKS MARS2 MAT2A MAT2B MATR3 MAVS MBOAT7 MCAT MCCC2 MCM2 MCM3 MCM4 MCM5 MCM6 MCM7 MCMBP MCTS1 MCU MDH1 MDH2 ME1 ME2 MEAK7 MELTF MEMO1 MESD MET METAP1 METAP2 METTL1 METTL16 METTL3 MGST1 MGST2 MGST3 MID1 MIEN1 MIF MINPP1 MIPEP MISP MKI67 MLEC MMGT1 MMS19 MOGS MON2 MPDU1 MPHOSPH10 MPI MPRIP MPZL1 MRC2 MRM3 MRPL1 MRPL10 MRPL14 MRPL2 MRPL21 MRPL24 MRPL32 MRPL37 MRPL38 MRPL4 MRPL41 MRPL42 MRPL44 MRPL47 MRPL57 MRPL9 MRPS15 MRPS18A MRPS18B MRPS22 MRPS23 MRPS30 MRPS35 MRPS5 MRPS9 MRTO4 MSH2 MSH6 MSN MSTO1 MT-CO1 MT-CO2 MT-ND2 MTA2 MTCH2 MTDH MTHFD1 MTHFD2 MTPAP MTREX MVP MYADM MYBBP1A MYBPC3 MYDGF MYG1 MYH10 MYH14 MYH9 MYL6 MYLK MYO1B MYO1C MYO1E MYOF NAA15 NAA20 NAA25 NAE1 NAMPT NANS NAP1L4 NAPA NARS1 NASP NAT10 NAXE NCAPD2 NCAPG NCBP1 NCKAP1 NCLN NCOA4 NCOA5 NDFIP1 NDRG3 NDUFA9 NDUFB10 NDUFB11 NDUFB7 NDUFS1 NDUFS2 NDUFS3 NDUFS5 NDUFV1 NEDD4 NEK9 NEMF NFIC NFKBIB NFU1 NGDN NHERF1 NHLRC2 NHP2 NIBAN2 NIFK NIP7 NIPSNAP1 NIT2 NKRF NLN NME1 NMRAL1 NMT1 NNMT NOB1 NOC2L NOC3L NOC4L NOL10 NOL11 NOL6 NOL7 NOL9 NONO NOP2 NOP53 NOP56 NOP58 NPC1 NPC2 NPLOC4 NPM1 NPM3 NQO1 NQO2 NR3C1 NRAS NRCAM NRDC NRG1 NRP1 NSA2 NSD2 NSDHL NSF NSFL1C NSUN2 NSUN5 NT5C2 NT5DC1 NTMT1 NTPCR NUBP1 NUBP2 NUCLEOLIN NUDC NUDCD1 NUDT1 NUDT21 NUFIP2 NUMA1 NUP107 NUP133 NUP153 NUP155 NUP160 NUP188 NUP205 NUP210 NUP214 NUP35 NUP37 NUP43 NUP50 NUP54 NUP58 NUP62 NUP85 NUP88 NUP93 NUP98 NUTF2 NXF1 OAS3 OAT OCIAD1 OCIAD2 OGA OGT OLA1 ORC2 ORC3 ORC5 OSBP OSBPL9 OSTF1 OTUB1 OVCA2 OXA1L OXSR1 P3H1 P3H2 P4HA1 P4HA2 P4HB PA2G4 PABPC1 PABPC4 PABPN1 PACSIN2 PACSIN3 PAFAH1B1 PAFAH1B2 PAFAH1B3 PAICS PAIP1 PAK1IP1 PAK2 PAK4 PALLD PAPSS1 PARK7 PARN PARP1 PARP14 PARP4 PARVA PAWR PAXX PBDC1 PBK PC PCBD1 PCBP1 PCBP2 PCDHB7 PCID2 PCNA PCNP PCYOX1 PDAP1 PDCD11 PDCD2L PDCD5 PDCD6IP PDCL3 PDHA1 PDHB PDIA3 PDIA4 PDIA6 PDLIM1 PDLIM5 PDLIM7 PDS5A PDS5B PDXDC1 PDXK PEBP1 PEPD PERP PES1 PFAS PFKL PFKM PFKP PFN1 PFN2 PGAM5 PGD PGK1 PGLS PGM1 PGM2 PGM2L1 PGM3 PGP PGRMC1 PGRMC2 PHAX PHB2 PHF5A PHF6 PHGDH PHPT1 PICALM PIGT PIH1D1 PIN1 PIN4 PIP4P1 PIR PITPNB PITRM1 PKM PLAA PLAUR PLCB3 PLD3 PLEC PLIN3 PLK1 PLOD1 PLOD3 PLP2 PLRG1 PLS1 PLS3 PLXNB2 PM20D2 PMM2 PMPCA PMPCB PMVK PNO1 PNP PNPLA6 PNPT1 PODXL POFUT1 POLA2 POLD1 POLE3 POLR1B POLR1C POLR1E POLR1G POLR1H POLR2C POLR2G PON2 POP1 POP4 POR PPA1 PPA2 PPAT PPCS PPIA PPIB PPID PPIF PPIL1 PPM1A PPM1G PPME1 PPP1CA PPP1CB PPP1CC PPP1R12A PPP1R21 PPP2CA PPP2CB PPP2R1A PPP2R2A PPP2R2D PPP2R5C PPP2R5E PPP4C PPP4R2 PPP5C PPP6C PPP6R1 PPP6R3 PQBP1 PRC1 PRDX1 PRDX3 PRDX4 PRDX5 PRDX6 PREB PREP PREPL PRIM1 PRIM2 PRKAA1 PRKAB1 PRKAR1A PRKAR2A PRKCI PRKCSH PRKDC PRMT1 PRMT3 PRMT5 PRNP PRORP PRP4K PRPF19 PRPF3 PRPF4 PRPF40A PRPF6 PRPF8 PRPS1 PRPS2 PRPSAP1 PRRC1 PRSS23 PRXL2A PSAP PSAT1 PSIP1 PSMA1 PSMA3 PSMA4 PSMA5 PSMA6 PSMA7 PSMB1 PSMB2 PSMB3 PSMB4 PSMB5 PSMB6 PSMB7 PSMC1 PSMC2 PSMC3 PSMC4 PSMC5 PSMC6 PSMD1 PSMD10 PSMD11 PSMD12 PSMD13 PSMD14 PSMD2 PSMD3 PSMD4 PSMD5 PSMD6 PSMD7 PSMD8 PSMD9 PSME1 PSME2 PSME3 PSME4 PSMF1 PSMG1 PSMG2 PSPC1 PSPH PTBP1 PTBP3 PTCD3 PTDSS1 PTGES2 PTGES3 PTGR1 PTPN1 PTPN11 PTPN12 PTPRF PTRH2 PTTG1IP PUM3 PUS7 PWP1 PYCARD PYCR1 PYGB PYGL QDPR QNG1 RAB10 RAB13 RAB14 RAB18 RAB1A RAB21 RAB2A RAB32 RAB34 RAB3A RAB3B RAB3GAP1 RAB3GAP2 RAB5A RAB5C RAB7A RAB8A RAB8B RAB9A RACGAP1 RACK1 RAD21 RAD23A RAD23B RAI14 RALA RALB RALY RAN RANBP1 RANBP2 RANGAP1 RAP1A RAP1B RAP1GDS1 RAP2B RARS1 RARS2 RB1 RBBP4 RBBP5 RBBP7 RBBP9 RBM12 RBM14 RBM17 RBM22 RBM25 RBM28 RBM3 RBM39 RBM42 RBM8A RCC1 RCC2 RCN1 RCN2 RDH11 RDH14 RDX RECQL REEP5 RELA RETREG3 RFC2 RFC3 RFC4 RHOA RHOB RHOG RHOT2 RHPN2 RIDA RIF1 RIOK2 RLIG1 RNF113A RNF126 RNF14 RNF149 RNF213 RNH1 RNPEP RNPS1 RO60 ROCK2 ROMO1 RP2 RPA1 RPA2 RPAP3 RPF2 RPIA RPL10 RPL10A RPL11 RPL12 RPL13 RPL15 RPL18 RPL18A RPL19 RPL21 RPL22 RPL23 RPL24 RPL27 RPL27A RPL28 RPL29 RPL3 RPL30 RPL32 RPL34 RPL35 RPL35A RPL36 RPL37A RPL38 RPL4 RPL5 RPL6 RPL7 RPL7A RPL7L1 RPL8 RPL9 RPLP1 RPLP2 RPN1 RPN2 RPP30 RPS11 RPS12 RPS13 RPS14 RPS15A RPS17 RPS18 RPS19 RPS2 RPS20 RPS21 RPS23 RPS25 RPS27 RPS27L RPS28 RPS29 RPS3 RPS3A RPS4X RPS5 RPS6 RPS6KA3 RPS7 RPS8 RPSA RRAS RRM1 RRP1 RRP12 RRP1B RRP7A RRP8 RRP9 RRS1 RSF1 RSL1D1 RSL24D1 RSU1 RTCA RTCB RTN3 RTN4 RTRAF RUFY1 RUVBL1 RUVBL2 S100A10 S100A11 S100A13 S100A16 S100A4 S100A6 SAE1 SAFB SAMM50 SAR1A SARNP SARS2 SART1 SART3 SCAMP2 SCAMP3 SCAMP4 SCARB2 SCCPDH SCD SCFD1 SCN11A SCO1 SCRN1 SCRN2 SDC1 SDCBP SDHA SDHB SDHC SDSL SEC11A SEC13 SEC22B SEC23A SEC23B SEC23IP SEC24C SEC31A SEC61B SEC62 SEC63 SEH1L SEL1L SENP7 SEPHS1 SERBP1 SERINC1 SERPINB1 SERPINE1 SERPINH1 SETX SF1 SF3A1 SF3A3 SF3B1 SF3B2 SF3B3 SF3B4 SFN SFPQ SFXN1 SGPL1 SGTA SH2D4A SH3BGRL SH3BGRL3 SH3GL1 SH3KBP1 SHCBP1 SHMT1 SHMT2 SIRPA SKIC8 SLC12A2 SLC16A1 SLC1A5 SLC25A1 SLC25A11 SLC25A13 SLC25A24 SLC25A3 SLC25A4 SLC25A5 SLC25A6 SLC26A2 SLC27A4 SLC29A1 SLC2A1 SLC30A1 SLC30A7 SLC35F6 SLC38A2 SLC39A10 SLC39A9 SLC3A2 SLC44A1 SLC4A2 SLC7A1 SLC7A11 SLC7A5 SLK SLTM SMAP1 SMARCA5 SMC1A SMC2 SMC3 SMC4 SMG9 SMNDC1 SMS SMU1 SMYD5 SNAP23 SND1 SNRNP200 SNRNP40 SNRNP70 SNRPA SNRPA1 SNRPB2 SNRPD1 SNRPD2 SNRPD3 SNRPE SNRPF SNW1 SNX1 SNX17 SNX2 SNX27 SNX3 SNX5 SNX6 SOD1 SON SORD SP1 SPAG9 SPAST SPATS2L SPCS1 SPCS3 SPG11 SPG21 SPIN1 SPINT2 SPN SPPL2A SPR SPRYD4 SPTAN1 SPTB SPTBN1 SPTLC1 SPTLC2 SQOR SQSTM1 SRC SRM SRP14 SRP54 SRP68 SRP72 SRP9 SRPK1 SRPRA SRPRB SRRM2 SRRT SRSF1 SRSF10 SRSF2 SRSF3 SRSF5 SRSF9 SRXN1 SSB SSBP1 SSR4 SSRP1 SSU72 STAG2 STAT1 STAT3 STAT5B STIM1 STIP1 STK39 STOM STOML2 STRAP STRBP STRN3 STT3A STT3B STX7 STXBP3 SUB1 SUCLA2 SUCLG1 SUGT1 SULT2B1 SUMO4 SUPT16H SUPT5H SUPT6H SUPV3L1 SURF4 SURF6 SUSD2 SYAP1 SYMPK SYNCRIP SYNGR2 SYPL1 TAB1 TACO1 TAF15 TAGLN TAGLN2 TALDO1 TAPBP TARDBP TARS1 TAX1BP3 TBC1D13 TBCB TBCD TBCE TBL2 TBL3 TCEA1 TCERG1 TCF25 TCP1 TECR TELO2 TES TFAM TFCP2 TFG TFPI2 TFRC TGFBI TGM2 THOC3 THOC6 THOC7 THOP1 THRAP3 THUMPD1 THUMPD3 TIAL1 TIGAR TIMELESS TIMM17A TIMM17B TIMM44 TIMM50 TIPRL TJP1 TK1 TKT TLN1 TM9SF2 TM9SF3 TM9SF4 TMCO1 TMED10 TMED4 TMED9 TMEM106B TMEM109 TMEM11 TMEM126A TMEM165 TMEM167A TMEM205 TMEM214 TMEM245 TMEM33 TMEM43 TMEM63A TMEM97 TMOD3 TMPO TMUB2 TMX1 TMX2 TMX3 TNFAIP2 TNFRSF10B TNFRSF10D TNPO1 TNS3 TNS4 TOMM22 TOMM34 TOMM40 TOMM70 TOP1 TOP2A TOP2B TOR1AIP2 TOX4 TP53I3 TPD52 TPI1 TPM1 TPM4 TPMT TPP2 TPR TPRKB TRA2A TRA2B TRAF2 TRAM1 TRAP1 TRAPPC8 TRIM16 TRIM25 TRIM26 TRIM28 TRIM47 TRIP12 TRIP13 TRIP4 TRIP6 TRMT1L TRMT61A TRNT1 TRUB1 TSFM TSLIG3B TSPAN14 TSPAN3 TSPAN6 TSR1 TST TTC1 TTC27 TTC6 TTLL12 TUBA1B TUBA4A TUBB TUBB3 TUBB4A TUBB4B TUBB6 TUBB8 TUFM TWF1 TWF2 TXN TXN2 TXNDC12 TXNDC17 TXNDC5 TXNL1 TXNRD1 TYMS TYSND1 U2AF1 U2AF2 UBA1 UBA2 UBA3 UBAP2 UBAP2L UBASH3B UBE2E1 UBE2K UBE2L3 UBE2M UBE2O UBE2S UBE2Z UBE4B UBFD1 UBLCP1 UBQLN1 UBR4 UBTF UBXN4 UCHL1 UCHL3 UCHL5 UFD1 UFM1 UGDH UGGT1 UGP2 UMPS UNC45A UNC93B1 UPF1 UPP1 UQCR10 UQCR11 UQCRC1 UQCRC2 UQCRQ URI1 USO1 USP10 USP14 USP15 USP3 USP33 USP39 USP47 USP48 USP5 USP7 USP8 UTP14A UTP15 UTP18 UTP20 UTP3 UTP4 UTP6 UTS2 VAC14 VAPA VAPB VARS1 VASP VAT1 VCL VCP VDAC1 VDAC2 VDAC3 VIM VKORC1 VKORC1L1 VLDLR VMP1 VPS26A VPS29 VPS35 VPS4A VPS4B VRK1 VRK2 WARS1 WASF2 WASL WBP11 WDFY1 WDHD1 WDR1 WDR11 WDR12 WDR26 WDR3 WDR4 WDR43 WDR45B WDR5 WDR73 WDR75 WDR77 WDR82 WRAP53 WRNIP1 XAB2 XPC XPNPEP1 XPO1 XPO5 XPO7 XPOT XRCC5 XRCC6 XRN2 YARS1 YARS2 YBX1 YBX3 YIF1B YKT6 YLPM1 YTHDF2 YWHAB YWHAE YWHAG YWHAH YWHAQ YWHAZ ZC3H14 ZC3H15 ZC3H4 ZC3HAV1 ZDHHC14 ZFAND1 ZFR ZFYVE16 ZMPSTE24 ZNF207 ZNF281 ZNF326 ZNF428 ZNF512 ZNF598 ZNF622 ZNF638 ZNF644 ZPR1 ZRANB2 ZW10 ZWILCH ZYX
